Paper: PMC7984808
Source: Rummagene, which extracts columns of genes from supplementary tables. Genes are given as human symbols even where the study used another organism, and not in the table's order.

Column: zcab011.nxml--Down-regulated_Gene_set_BART_Results
Caption: BART from differentially expressed genes in each cancer type and cross-referenced with literature (Table **1**)  The top three transcriptional regulators from BART results on up-regulated genes (left) and down-regulated genes (right). The regulators in bold are those that are discussed further as have literature-supported oncogenic activator or tumor suppressor functions. Cancer type abbreviations were following TCGA nomenclatureTR 3MAML3GATA4RESTMEF2BESR1HNF1AFOXA1CEBPBLYL1TP63TBX5NANOG
Genes (8): ERG, ESR1, GRHL2, JUND, MAX, SIRT1, SMAD3, TP63

Column: zcab011.nxml--Unnamed_2
Genes (13): ASCL1, CEBPB, ESR1, GREB1, GRHL2, IKZF1, MBD2, PIAS1, POLR3D, SIRT1, SMAD3, SMAD4, TEAD4

Column: zcab011.nxml--Unnamed_3
Genes (11): ASCL1, FOXA1, HNF4A, JUND, POLR3D, SMAD3, SMARCA4, TAL1, TCF7L1, TEAD4, TP73

Column: zcab011.nxml--Unnamed_5
Genes (6): AR, GATA2, MAML3, MEF2B, OTX2, REST

Column: zcab011.nxml--Unnamed_6
Genes (10): AR, CTCF, HOXB13, NEUROG2, OTX2, RAD21, REST, SIX2, SOX2, TAL1

Column: zcab011.nxml--Unnamed_7
Genes (10): CEBPB, FOXA1, GATA4, HNF1A, LYL1, MAML3, MEF2B, NANOG, TBX5, TP63
